Paper: PMC8419866
Gene lists read by software from the paper's tables and supplementary files (Rummagene). Names were converted to human gene symbols, whatever the organism studied; row order is not kept.

Column: pr1c00463_si_004.xlsx-Supplementary_table_Human_T2D_p-Unnamed_2
Caption: pr1c00463_si_004.xlsx
Genes (71): ACTG1, AGA, ASPH, CD81, CHGA, CHGB, CIRBP, CLPS, CPE, CST3, CTNND1, DEFA1, EEF1A1, EIF4H, FXYD2, GAA, GC, GCG, GNAS, GRN, H1-10, H1-2, HMGA1, HNRNPA1, HNRNPA1L2, HNRNPA2B1, HNRNPA3, HNRNPU, IAPP, INS, KHDRBS1, KRT18, KRT19, KRT8, LMNA, MAN1A1, MAN2B1, MAN2B2, MAP4, MVP, NUCKS1, PAM, PCSK1, PCSK1N, PCSK2, PDZD8, PLD3, PM20D2, PPY, PRSS1, PRSS2, RBP4, REG1A, RPL29, RPSA, SCAMP1, SCG2, SCG3, SCG5, SOD1, SPINK1, SST, TMSB10, TMSB4X, TPD52, UTRN, VDAC1, VDAC2, VEGFA, VGF, VIM

Column: pr1c00463_si_002.xlsx-Supplementary_table_alpha_beta-Unnamed_1
Caption: pr1c00463_si_002.xlsx
Genes (12): CHGB, FAS, HNRNPM, IAPP, PCSK1, PCSK2, PDYN, PYY, SCG2, SCG3, SMS, UCN3
